Gene lists read by software from the paper's tables and supplementary files (Rummagene). Names were converted to human gene symbols, whatever the organism studied; row order is not kept.

Genes (210): CD68, ERAP2, ATF3, KCNE4, NAMPT, IGFLR1, ISG15, MIIP, PPM1D, PLSCR1, IRF8, USF1, SAMHD1, STAT1, ARID5A, TOR1AIP1, LLGL2, HRCT1, ABHD6, RCAN1, TMEM52B, TTC39A, IFI44L, BTC, SP140L, FBXO30, ANKIB1, ISG20, PMM1, RBM43, CD47, ELF3, FAM111A, GBP1, TMEM140, CMTR1, IRF1, PLAUR, GIMAP2, DTX3L, TRIB3, RIGI, IL7, IL17RC, TRIM14, RGCC, TNFSF13B, SAMD9L, NT5C3A, LGALS8, SLFN5, MED17, C1R, LIMA1, PSMB9, ABHD5, PLEKHA4, STARD4, MYD88, HEXD, THTPA, UBA7, GNB4, APOBEC3H, ADAR, TOR1B, BATF2, SAMD9, NKX3-1, XAF1, LRRN4, ACKR4, DENND4A, CASP4, IFIT3, SEC16B, PLAAT2, HDX, IFIT1, PSMB8, DBF4B, DDX60, GSPT2, DHX58, IFI6, RPS6KC1, HERC6, EHD4, IFIT5, PARP10, ANXA3, N4BP1, STAT3, CASP8, CSF1, PHF11, MX1, NMI, TRIM38, RNASEL, SERPINE1, CFH, TENT5A, GABARAPL1, IFIT2, ZC3HAV1, RNF114, TSKU, APOL6, EXOSC9, IRF7, CDC14A, TRIM25, FMR1, TMEM62, LYSMD2, RELL1, RAB8B, SHFL, SERPINB1, WDR25, OAS1, SLC15A3, VAMP5, CASP7, NUB1, CRISPLD2, CNP, BLZF1, SPSB1, BMAL2, TRIM21, NLRC5, TRIM26, NEIL3, NEURL3, UBE2L6, IDO1, IFI16, IFI44, SLC43A2, B3GNT2, IL18BP, CYP2J2, IRF2, PCGF5, TAP1, OASL, HELZ2, PI4K2B, WARS1, PARP12, BST2, CNN3, KIAA1217, CMPK2, EPSTI1, F2RL1, SWT1, RSAD2, LGALS3BP, IRF9, OAS3, LIPA, SLFN12, TLR3, LMO7, VEGFC, RNF213, EED, PHACTR4, PML, STX11, C1orf94, MX2, APOBEC3G, RIPK1, PARP14, IL4I1, CA13, BCL2L13, SP100, SLC25A28, FCER2, PMAIP1, STAT2, SLC27A2, BCL2L14, RFK, PARP9, TFPI2, PANX1, OAS2, XRN1, MLKL, TDRD7, CDK17, TNFAIP8, EIF2AK2, CXCL10, IFIH1, OPTN, DUSP5, IFI35, SLCO2A1, CD274, PPM1K, TRAFD1, TNFAIP3, GUCY1B1
Column: pnas.2016650117.sd01.xlsx-IFN-I-genes

Genes (150): PSMB8, GABARAPL1, RNF213, CXCL11, NCKAP5, CD274, PALM2AKAP2, CFH, WARS1, GRAMD2B, ERAP2, SNTB2, MAST4, NEURL3, NKX3-1, TRIB3, TFPI2, CNN3, IRF2, CSF1, ITGA2, ANKRD1, ZFP36, IDO1, TTLL7, CXCL10, ACSL1, BST2, TEAD4, XAF1, ANXA3, UBE2L6, MIIP, KLF4, CMPK2, TRIM25, SHFL, DES, SORBS1, RSAD2, IRF8, DENND4A, CLDN4, IFIT2, NUB1, LYNX1-SLURP2, IFIT3, USF1, ISG20, TAP1, ZNF267, OAS1, SLC2A14, PML, WDR25, CPA4, TMEM140, BATF3, GPR37, ZC3HAV1, BACH1, CA13, NLRC5, ABHD6, CD47, ABHD5, TSPAN13, IRF1, SERPINB1, IRF9, STAT3, LRRN4, PSMB9, KIF12, C1R, SP140L, SLCO2A1, AGT, IL15RA, SP100, IFI6, XRN1, HMOX1, IL7, RGCC, DHX58, KCNE4, DTX3L, CPM, ACKR4, C1orf94, RIGI, BATF2, KIAA1217, LMO7, TRIM21, IFI16, TGM2, TNFAIP8, IFIH1, ARID5B, SAMHD1, OPTN, GUCY1B1, RNF19B, PARP10, NMI, PPM1D, CASP4, TRAFD1, LLGL2, PARP14, BMAL2, ARID5A, PELI3, ATF3, GBP1, STAT2, IFI35, NAMPT, IFIT1, LMCD1, FCER2, SH3BP5, GYPC, APOL6, SBNO2, PMAIP1, PARP9, COL27A1, ELF3, MITD1, SPSB1, SLC2A3, CRISPLD2, COQ8B, HELZ2, IFI44L, SLC27A2, TMEM52B, RSPO3, IGFLR1, MLKL, BCL2L14, PLAAT4, ISG15, F2RL1, IRF7, IL18BP, TBKBP1
Column: pnas.2016650117.sd01.xlsx-IFN-II-genes

Genes (24): PML, SP100, ISG15, IFI44L, DHX58, CMPK2, STAT2, HERC6, IRF7, IFI6, IFIT5, MX1, RSAD2, OAS1, HELZ2, IFIT2, IFI44, IFIT1, IFIH1, IFIT3, OAS3, RIGI, IRF9, PARP9
Column: pnas.2016650117.sd01.xlsx-IFN-III-genes

Paper: PMC7668094
